Source: Rummagene, which extracts columns of genes from supplementary tables. Genes are given as human symbols even where the study used another organism, and not in the table's order.

Genes (1540): AASDH, ABCA10, ABCA9, ABCB7, ABCC9, ABHD10, ABHD18, ABRACL, ABRAXAS2, ACADS, ACADSB, ACAT2, ACOT9, ACTC1, ACTG1, ACVR2B, ACYP1, ADA, ADAM11, ADAM12, ADAM22, ADAM33, ADAMTS12, ADAMTS20, ADAP1, ADAP2, ADAT3, ADCY2, ADGRG4, ADH5, AEBP2, AFF4, AFMID, AGBL3, AGRN, AGTR2, AHRR, AIDA, AIMP2, AIRIM, AK2, AK9, AKAP5, AKIRIN1, AKR1A1, AKR1C2, AKT3, ALDH16A1, ALDH1A2, ALDH1L1, ALDH8A1, ALG10B, ALKBH5, ALPK3, ALPL, ALX1, AMER2, AMFR, ANG, ANGPT1, ANKIB1, ANKRD10, ANKRD26, ANKRD40, ANKRD49, ANKRD61, ANO1, ANPEP, ANTKMT, ANXA5, ANXA6, AOC3, AP2A1, APBA2, APH1A, APLNR, APOBEC3H, APOL6, APOO, APRT, ARAP2, ARB2A, ARFGEF1, ARFRP1, ARHGAP17, ARHGAP18, ARHGAP19, ARHGAP24, ARHGAP44, ARHGEF18, ARHGEF40, ARHGEF5, ARID3A, ARL4C, ARL6, ARLN, ARMC5, ARMCX5, ARPC5L, ARPP19, ARRDC2, ARSA, ARTN, ASGR1, ASNSD1, ASRGL1, ASXL1, ATAD2B, ATAD5, ATG101, ATG14, ATG2A, ATP1A3, ATP2B4, ATP5F1B, ATP5F1C, ATP5IF1, ATP5PB, ATP5PD, ATP6V0A1, ATP6V0B, ATP6V0D1, ATP7A, ATP8B1, ATP8B4, ATP9A, ATPAF1, ATXN7L1, AURKB, B3GALT5, B3GAT2, B3GNT5, B4GALT3, BAX, BCAM, BCAP29, BCL3, BCL7B, BCLAF1, BECN1, BEND5, BET1, BIRC5, BLACAT1, BLTP3A, BMPR2, BOD1, BOD1L1, BRD1, BTBD2, BTN3A3, BTNL8, BTNL9, BTRC, BZW2, C11orf98, C12orf56, C13orf42, C15orf62, C19orf53, C1QL1, C1S, C1orf122, C1orf185, C1orf21, C1orf50, C20orf144, C20orf202, C2CD3, C2orf15, C2orf72, C2orf78, C3orf18, C7orf33, CA5B, CA8, CA9, CACNA1A, CACNA1H, CADM3, CADM4, CADPS, CALCA, CALCOCO2, CALU, CAMK1, CAMK4, CAMKV, CAND2, CAP2, CAPN2, CAPRIN1, CAPSL, CARD18, CARNS1, CASD1, CASKIN2, CASP10, CASP8AP2, CAV1, CBFB, CBX3, CBX7, CBY3, CC2D2A, CCDC149, CCDC159, CCDC169, CCDC185, CCDC191, CCDC24, CCDC27, CCDC68, CCDC85C, CCDC87, CCHCR1, CCL13, CCL23, CCM2L, CCNH, CCNO, CCT7, CD1C, CD209, CD300E, CD300LF, CD36, CD46, CD63, CDC14C, CDC20, CDC37L1, CDC42EP3, CDCA4, CDCA7L, CDCA8, CDH1, CDH24, CDH7, CDH9, CDIP1, CDK13, CDK20, CDK4, CDK5R2, CDK5RAP2, CDK6, CDK9, CDNF, CDO1, CEBPZ, CELF2, CEMIP, CEND1, CENPVL3, CEP192, CEP85, CERS1, CFAP20, CFAP58, CFAP73, CFDP1, CGREF1, CHAF1B, CHCHD2, CHIC1, CHRDL1, CIB1, CIB4, CISD3, CKAP4, CKMT1B, CLDN5, CLEC18A, CLEC2B, CLEC4A, CLIP1, CLIP3, CLIP4, CLMB, CLN3, CLTC, CMIP, CMTM7, CNDP1, CNFN, CNMD, CNOT2, CNOT6L, CNTN3, CNTNAP3, COASY, COL13A1, COL6A3, COL9A1, COLEC10, COLEC11, COMMD1, COMMD3, COQ5, COX14, COX7A1, COX7A2L, CPEB3, CPNE2, CPT1A, CPVL, CREB3L1, CREBBP, CREBL2, CREG2, CRTC3, CRYZ, CSDC2, CSF1, CSF3R, CSGALNACT1, CSNK1G2, CSNK2A2, CSPG4, CTDNEP1, CTDSP1, CTNND1, CTNS, CTPS1, CTTNBP2, CTU2, CWC15, CWC25, CWF19L1, CWF19L2, CYB561D2, CYB5D2, CYB5R1, CYGB, CYP1A1, CYS1, DAB2IP, DAZAP2, DCAF12L2, DCN, DCST1, DCUN1D3, DCUN1D5, DCX, DDO, DDX10, DEFB131B, DEFB136, DERL1, DGKG, DGKQ, DHRS13, DHRS3, DHX15, DHX29, DHX30, DHX32, DHX38, DHX57, DIABLO, DISC1, DIXDC1, DKC1, DKK1, DKK3, DLL4, DMXL2, DNAAF2, DNAJC2, DNAJC5B, DOCK3, DOP1A, DPP10, DPP6, DPY30, DRAM1, DRC3, DRC8, DSN1, DUS2, DUSP9, DYDC1, DYM, DYNC2I2, DYNLL1, E2F1, E2F4, EBAG9, EBF4, EBI3, EBP, EBPL, ECM1, ECSCR, EFHD2, EFNB3, EGFL7, EHBP1, EHD4, EHMT1, EIF2AK1, EIF4EBP1, EIF4ENIF1, EIPR1, ELAVL2, ELFN1, ELK3, ELMO1, ELP5, EMB, EMC8, EMG1, EML1, EMP3, EN1, ENC1, ENTPD7, ENTR1, EOGT, EP300, EPB41L1, EPCIP, EPM2AIP1, EPN1, EPPK1, ERAP1, ERC2, ERH, ERVH48-1, ERVMER34-1, ESAM, ETAA1, ETFB, ETFDH, ETS1, EVA1A, EVI5L, EXD2, EXOC3, EXOC5, EXOC6, EXOSC1, F11, F2RL1, FAABTP, FABP5, FADS1, FAM120A, FAM169A, FAM185A, FAM24B, FAM3C, FAM53C, FAM91A1, FANCF, FANCM, FARS2, FAXDC2, FBXO11, FBXO30, FBXO8, FBXO9, FCGR1A, FDFT1, FDX1, FEN1, FERMT2, FEZ2, FGFR2, FHIP1A, FHL1, FHOD1, FILIP1L, FLII, FMO5, FNDC10, FNDC9, FNIP1, FNIP2, FOXI3, FOXO4, FSCN1, FSCN2, FSD1, FTSJ3, FURIN, FZD1, FZD8, G3BP2, GAA, GADD45GIP1, GADL1, GALNT1, GALNT10, GALNT5, GAR1, GAS2, GASK1A, GATA3, GATAD2B, GATC, GBGT1, GCFC2, GCSAM, GDF6, GDPGP1, GEMIN2, GFM1, GFUS, GGH, GGT1, GHRH, GIGYF2, GIMAP7, GIMAP8, GIN1, GLO1, GLYATL2, GMFB, GMFG, GMPPA, GMPS, GNAI2, GNAQ, GNB4, GNG2, GNGT1, GNGT2, GNLY, GNPDA2, GOLGA8M, GOLGA8N, GOLGA8Q, GOLGB1, GOLT1B, GPAM, GPATCH3, GPBAR1, GPD2, GPLD1, GPN1, GPR141, GPR17, GPR176, GPR179, GPR21, GPR75, GPX1, GPX8, GRAMD1B, GRAMD2A, GRAPL, GRIA1, GRID2IP, GRIN2D, GRIN3A, GRN, GRSF1, GSC, GSE1, GSS, GSTA1, GSTM4, GTF2A1L, GTF2I, GTF2IRD2B, GTF3C4, GTPBP10, GXYLT1, GZMB, GZMH, H2AC11, H2BC1, H2BC12, H2BC14, H3-4, H4C16, HACE1, HAND2, HAS2, HAT1, HAUS2, HCFC1R1, HDAC11, HDLBP, HEATR3, HEATR5B, HECTD4, HILPDA, HIP1, HLA-DQA1, HLA-DQA2, HLA-E, HMGB1, HMGCR, HNRNPA1L3, HOMER3, HOXB6, HOXB9, HPD, HPDL, HPS4, HS6ST3, HSD11B2, HSD17B12, HSDL2, HSPA9, HSPB6, HSPD1, HYDIN, ICMT, IDI1, IFI27L2, IFI44, IFRD1, IFT27, IFT70A, IGF1R, IGFL4, IGLON5, IGSF3, IL15RA, IL18R1, IL21R, IL23R, IL7R, ILF3, IMPG2, INKA1, INPP1, INPP5J, INSIG1, INSIG2, INSL3, INTS13, INTS6, IPO7, IREB2, IRGQ, IRS1, JOSD2, KANSL1, KANSL1L, KCNJ8, KCNK3, KCNK5, KCNQ4, KCNS1, KCTD7, KCTD9, KGD4, KHDC1, KHDRBS3, KIAA1549L, KIAA1586, KICS2, KIF3C, KIF5C, KIFC2, KIFC3, KLF16, KLHDC1, KLHL11, KLHL15, KLHL30, KLRC1, KMT2D, KNL1, KPNA3, KPNA6, KRT222, KRT3, KRTAP21-1, L2HGDH, LAD1, LAMA5, LAMP3, LAMTOR2, LAPTM5, LAS1L, LAYN, LBX1, LCA5, LCE1F, LEMD2, LENG9, LHX2, LHX9, LIFR, LIMA1, LMBR1L, LMTK2, LNPEP, LPIN1, LRATD1, LRIG2, LRP2BP, LRRC20, LRRC23, LRRC36, LRRC37B, LRRC73, LRRFIP2, LRRTM2, LSM14B, LSM6, LY6E, LYPD6, MAFK, MAGEA12, MAGEA2B, MAGEA9B, MAGEC2, MAGI2, MAML1, MAML3, MAN2B1, MAOA, MAP1A, MAP1B, MAP2K7, MAP3K13, MAP3K14, MAP3K20, MAPK13, MARCKS, MARK4, MASP1, MATN3, MAU2, MCCC2, MCM2, MCM7, MDM2, MED16, MED22, MEIS3, MEOX2, MET, MEX3A, MFGE8, MFNG, MFSD1, MFSD2B, MGA, MGAT5, MGST2, MIEN1, MIGA2, MINPP1, MKI67, MKRN2, MLLT6, MMD2, MME, MMP13, MMP19, MMP24OS, MMP8, MOB2, MORN5, MPLKIP, MR1, MRGPRX3, MRPL27, MRPL43, MRPS16, MRPS34, MRPS7, MSRB2, MT-CO2, MT-CYB, MT-ND5, MTA2, MTERF3, MTFR1, MTHFD1, MTMR1, MTMR14, MTMR4, MTNAP1, MTX2, MVB12A, MVP, MYBL1, MYCT1, MYD88, MYG1, MYH11, MYLK4, MYNN, MYOCD, MZB1, N4BP2L2, NACC2, NAF1, NAGK, NAGS, NALCN, NANS, NAV3, NBL1, NBN, NBPF19, NCBP2, NCF4, NCLN, NCOA3, NDC1, NDST3, NDUFA12, NDUFA7, NECTIN3, NEGR1, NELFB, NEMF, NENF, NET1, NFATC2IP, NHLRC4, NHP2, NIBAN1, NINJ2, NKD1, NKIRAS2, NKRF, NKX6-1, NLGN1, NLGN4X, NLN, NLRC5, NLRP12, NLRP3, NLRP9, NMB, NOB1, NOL6, NOM1, NOP10, NOP14, NOP16, NOP2, NOS1AP, NOSIP, NPAS4, NPDC1, NPIPA1, NPL, NPPC, NPTN, NR1D2, NR2C2, NR4A3, NREP, NRXN3, NSD2, NUCB2, NUDT1, NUFIP1, NUMA1, OCIAD2, OCRL, ODF2L, ODR4, OGT, OIP5, OLFML1, OLFML2B, OPRL1, OR2L2, OR5K2, OR6S1, OR7A5, ORAI2, OSBP, OSBPL11, OSER1, OSGEP, OTX2, OVCH2, P4HA2, PABIR1, PAICS, PAK5, PALM2AKAP2, PANX2, PAPSS1, PARD3B, PARD6A, PARK7, PARN, PARP11, PARVB, PATJ, PAX2, PBX1, PCDH1, PCDH9, PCDHGA11, PCDHGC4, PCMTD1, PCP4, PDE11A, PDE4D, PDE5A, PDE6B, PDGFD, PDGFRL, PDIA3, PDK3, PDLIM5, PDPK1, PDPR, PECAM1, PELI3, PER2, PEX10, PEX11B, PEX2, PFKM, PGAP1, PGD, PHC3, PHEX, PHF12, PHF20L1, PHIP, PHKA1, PHLDA2, PHLDB2, PI4KA, PIAS1, PICK1, PIK3R2, PIKFYVE, PIM2, PIN4, PINLYP, PIR, PITX2, PITX3, PKIG, PKMYT1, PLA2G5, PLAC1, PLCXD1, PLD6, PLEKHA3, PLEKHF1, PLEKHO2, PLIN3, PLPP7, PNP, PODXL, POLB, POLQ, POLR2E, POLR2H, POLR2L, POLR3H, POM121L2, POP7, POT1, POTEF, PPIF, PPIL1, PPM1A, PPP1R12B, PPP1R18, PPP1R37, PPP1R3C, PPP1R3E, PPP1R9B, PRADC1, PRDM13, PRDX5, PREP, PRKAA1, PRKAB2, PRKACB, PRKAR2A, PRKRA, PRMT2IP, PRND, PROB1, PRORP, PRPF40A, PRPH, PRR16, PRR7, PRRC2A, PRRT2, PRUNE1, PRUNE2, PSAP, PSG5, PSIP1, PSMB6, PSMB9, PSMC3, PSMD7, PSMG1, PSMG3, PSTPIP2, PTBP2, PTBP3, PTCHD1, PTGES3, PTGES3L, PTGFRN, PTPN14, PTPRE, PTPRJ, PTRH1, PUSL1, PXDN, PXMP4, PYGB, PYM1, QPCTL, QSER1, R3HDM1, RAB15, RAB20, RAB2B, RAB33B, RAB3B, RAB3GAP1, RAB4B, RAB7A, RACK1, RAD17, RAD51AP1, RAD54B, RAD54L, RAET1E, RAG1, RALGAPB, RAMP1, RAMP3, RANGAP1, RAP1GAP2, RAPGEF5, RASD1, RASEF, RASGRP4, RASSF3, RASSF5, RAVER1, RAVER2, RBM12, RBM12B, RBM15, RBM24, RBM25, RBM27, RBM28, RBM33, RBM34, RBMXL1, RBPMS2, RC3H1, RCC2, RCN3, RECK, REEP6, RENBP, RERE, RETN, REV1, RFC4, RFX4, RFX5, RGP1, RGS19, RGS9, RHBDL2, RHOH, RIC8B, RICTOR, RILP, RIMS3, RLBP1, RMND5B, RNASE2, RNF10, RNF113A, RNF125, RNF217, RNF24, RNF39, RNH1, RNPEP, RNPEPL1, RO60, RP1L1, RPA3, RPAIN, RPE, RPGRIP1L, RPL38, RPL7L1, RPLP0, RPLP1, RPLP2, RPN1, RPP40, RPRD1B, RPS18, RPS19, RPS24, RPS27L, RPS6KA1, RPS6KA6, RRAGA, RSBN1L, RTBDN, RTKN2, RTL10, RTP1, RUFY1, RXYLT1, RYR2, S100A6, S1PR3, SAMD10, SAMD8, SAP130, SAP30BP, SATL1, SBK1, SBSN, SBSPON, SCAMP3, SCAND3, SCAPER, SCARA3, SCARF1, SCO2, SDF2, SEC24C, SEL1L3, SEMA3G, SEMA4F, SENP1, SENP2, SEPTIN6, SERF1B, SERINC5, SERPINB1, SERPINB13, SERTAD2, SETMAR, SF3B5, SFXN5, SGIP1, SGSM2, SH3D19, SH3GLB1, SHANK2, SHBG, SHC1, SHD, SHISAL2A, SHQ1, SIDT2, SIGLEC9, SIN3B, SIPA1L1, SIX4, SKA3, SKIL, SLAMF1, SLAMF7, SLC10A4, SLC12A5, SLC15A2, SLC15A3, SLC18B1, SLC22A15, SLC22A4, SLC23A1, SLC25A22, SLC25A23, SLC25A46, SLC33A2, SLC35C1, SLC35D3, SLC39A12, SLC41A1, SLC51B, SLC6A15, SLCO2B1, SLCO3A1, SLCO4C1, SLITRK4, SLK, SMAD7, SMAGP, SMARCAL1, SMARCB1, SMIM10, SMIM14, SMOC2, SMYD4, SMYD5, SNAPC2, SNAPIN, SNN, SNRNP35, SNRPE, SNTG2, SNUPN, SNX17, SNX18, SOD2, SOD3, SOS2, SOWAHD, SOX2, SPACDR, SPAG8, SPATA31C2, SPCS1, SPIN2B, SPINDOC, SPMIP4, SPOP, SPR, SPRED2, SPRED3, SPRR2G, SPRTN, SPTAN1, SQLE, SRGAP3, SRR, SRSF1, SSTR1, SSUH2, SSX7, STAB1, STAMBP, STARD8, STAT5A, STAU2, STEAP1, STEAP3, STK24, STMN4, STON1-GTF2A1L, STON2, STRIP2, STXBP2, STXBP5L, SUMO3, SUPT16H, SUPT20H, SUPT4H1, SURF4, SZT2, TACC1, TAF10, TAOK1, TARS1, TAS2R31, TASOR, TBC1D25, TBC1D31, TBC1D7, TBL1X, TBPL1, TBR1, TBX1, TBX18, TBX19, TC2N, TCEAL1, TCEAL3, TCEAL8, TCEANC, TCF3, TCHP, TCN2, TCOF1, TCTA, TDP1, TDRD7, TEAD1, TEKT5, TEKTIP1, TENT5C, TEP1, TEX30, TFCP2, TFPI2, TFPT, TGIF2LX, TGS1, THOC3, THOC6, THRB, THY1, TIFAB, TIGD1, TIMELESS, TINAG, TIRAP, TLE6, TLK1, TLR8, TLX3, TM2D2, TMC8, TMED4, TMEM106A, TMEM106B, TMEM117, TMEM14A, TMEM14C, TMEM154, TMEM179, TMEM208, TMEM214, TMEM248, TMEM25, TMEM253, TMEM273, TMEM41A, TMEM53, TMEM62, TMEM65, TMEM67, TMEM87B, TMEM88, TMEM92, TMEM9B, TMF1, TMIE, TMPRSS13, TMSB15A, TMSB4X, TMTC2, TMUB2, TNFAIP2, TNFRSF4, TNFRSF8, TNFSF8, TNK2, TNKS, TNNI2, TNNI3K, TNRC18, TNRC6A, TOMM7, TOR1AIP2, TP53INP2, TP73, TPCN2, TPM3, TPRA1, TRADD, TRAM1, TRAP1, TRAPPC9, TRAT1, TREM2, TRIAP1, TRIB2, TRIM16, TRIM38, TRIM52, TRIQK, TRMT10B, TRMT6, TROAP, TRPC4AP, TRPV3, TRPV5, TRPV6, TSC2, TSFM, TSGA10, TSHZ2, TSLIG3A, TSPAN11, TSPAN14, TSPAN19, TSPAN3, TSSK6, TTI1, TTK, TUBA1C, TULP4, TUT4, TWSG1, TXLNB, TXLNG, TXN2, U2SURP, UACA, UBAC2, UBAP1L, UBASH3B, UBE2F, UBE2L6, UBE3B, UBP1, UBXN2B, UGDH, ULBP1, ULBP2, ULBP3, UNC119B, UNC13B, UNKL, UQCC3, URAD, UROD, USP32, UTS2B, UXT, VAMP8, VANGL1, VARS1, VGF, VIPR1, VPS13B, VPS13C, VPS26A, VPS39, VRK2, VSIG4, VSIG8, VSIR, VTCN1, VTI1A, VTI1B, VTN, VWA7, WASF3, WASHC2C, WDHD1, WDR1, WDR31, WDR33, WDR35, WDR48, WDR5, WDR76, WDR86, WFDC10B, WFDC3, WHAMM, WNT3A, WWC1, WWC2, XG, XKR5, XPNPEP3, YBX1, YES1, YIPF4, YPEL3, YPEL5, YWHAE, ZACN, ZBTB1, ZBTB4, ZBTB47, ZBTB8B, ZC3H12D, ZC3H7B, ZC3HAV1L, ZCCHC17, ZDHHC16, ZDHHC19, ZDHHC21, ZDHHC23, ZDHHC8, ZDHHC9, ZER1, ZFP91, ZKSCAN1, ZMYND11, ZNF10, ZNF107, ZNF124, ZNF140, ZNF182, ZNF219, ZNF227, ZNF235, ZNF268, ZNF281, ZNF367, ZNF384, ZNF397, ZNF407, ZNF43, ZNF433, ZNF441, ZNF454, ZNF474, ZNF493, ZNF496, ZNF510, ZNF517, ZNF527, ZNF544, ZNF548, ZNF556, ZNF559, ZNF559-ZNF177, ZNF573, ZNF581, ZNF585B, ZNF599, ZNF614, ZNF620, ZNF664, ZNF707, ZNF713, ZNF714, ZNF736, ZNF763, ZNF835, ZNF839, ZNF891, ZNF92, ZNRF3, ZPLD1, ZRANB2, ZRSR2, ZSCAN20, ZSCAN21, ZSCAN5C, ZUP1, ZYG11A
Column: aging-14-203807-s003.xlsx-Sheet1-Unnamed_9
Caption: m6A modification clusters using the “limma” package and took the intersection (Figure 5A and **Supplementary Table 4**)

Genes (1519): AASDH, AASDHPPT, ABCA1, ABL2, ABTB3, ACACA, ACADVL, ACER3, ACOX2, ACTL6A, ACVR1, ADAM12, ADAMDEC1, ADAMTS15, ADAMTS2, ADCY1, ADCY9, ADD3, ADGRB3, ADGRL3, ADGRV1, ADH6, ADHFE1, ADM5, AEN, AFAP1, AFTPH, AGAP2, AGAP5, AGO4, AGTR2, AK9, AKAP3, AKAP5, AKIRIN1, AKT1S1, ALDH1L1, ALDH3A1, ALDH6A1, ALDH8A1, ALMS1, ALOX12B, ALS2CL, ALYREF, AMN1, AMOT, ANAPC15, ANKDD1A, ANKRD28, ANKRD36, ANKRD50, ANTXR1, ANXA2, AOPEP, AP1G1, AP2A2, AP2S1, APAF1, APBB1IP, APOBR, APOL1, APOLD1, AR, AREL1, ARF4, ARF5, ARHGAP42, ARHGAP6, ARHGEF1, ARHGEF10, ARHGEF26, ARHGEF40, ARID3A, ARID5B, ARIH2, ARL4C, ARL6IP4, ARL6IP5, ARMC10, ARMH1, ARPC2, ARPC3, ARPC5L, ARRB1, ARSL, ASAP2, ASB1, ASB16, ASB7, ASCL5, ASMT, ASPHD2, ASRGL1, ATAD2, ATAD5, ATF7IP2, ATG16L1, ATG16L2, ATG4A, ATM, ATOSB, ATP2B1, ATP6AP1, ATPAF2, ATXN10, ATXN7L3, AVIL, AXDND1, AZIN2, B3GALT6, B3GALT9, B3GNT8, B4GALT6, BARD1, BATF, BAZ2A, BBS7, BCAN, BCAP31, BCAT1, BCHE, BCL2L11, BCL6, BCL7C, BDP1, BEND3, BET1, BLID, BLM, BMS1, BNIP2, BPNT2, BRCC3, BRSK2, BSG, BSX, BTK, BZW1, C11orf96, C12orf56, C15orf61, C1QC, C1QTNF1, C1QTNF6, C1orf159, C2, C4B, C5orf15, C5orf34, C8orf33, C8orf58, C8orf88, CACNG4, CACNG8, CACTIN, CALR, CAMK1, CAMK2N1, CANX, CAPN6, CAPS2, CARM1, CASQ1, CATSPERQ, CATSPERZ, CBLL1, CBLN1, CBR4, CBX2, CC2D1A, CC2D1B, CCDC110, CCDC13, CCDC142, CCDC157, CCDC17, CCDC18, CCDC39, CCDC6, CCDC8, CCDC88C, CCL16, CCL20, CCNA2, CCNB2, CCNI2, CCNYL1, CCPG1, CCR1, CCRL2, CCS, CCSER1, CCT6A, CCT7, CD163, CD163L1, CD2, CD276, CD3E, CD48, CD68, CD81, CD99, CDC27, CDC37L1, CDC42BPB, CDC42BPG, CDC42EP2, CDC42EP5, CDIP1, CDIPT, CDK18, CDK2, CDK5R2, CDK6, CDK9, CDKL1, CDKL2, CDKN2B, CDKN2C, CEACAM21, CELF6, CEP131, CEP135, CEP295, CEP55, CERCAM, CERK, CERKL, CETP, CFAP92, CFL2, CFLAR, CHID1, CHKB, CHMP1A, CHRD, CHST15, CHSY1, CIAPIN1, CIB1, CIB2, CIROZ, CKMT2, CKS1B, CLDN7, CLDN9, CLEC14A, CLIC1, CLK2, CLN3, CLPP, CLPSL2, CLSTN2, CLTRN, CMSS1, CMTM2, CMTM3, CMTM6, CNKSR2, CNN1, CNOT6, CNOT7, CNTLN, COG5, COIL, COL11A2, COL14A1, COL2A1, COMMD9, COPS8, COX4I1, COX4I2, COX6B1, CPAP, CPEB4, CPQ, CPSF7, CREBRF, CRELD2, CRHBP, CRMP1, CROT, CRYAB, CSNK1A1, CSNK2B, CSPG5, CSPP1, CT45A10, CTH, CTHRC1, CTSS, CTSV, CWC22, CX3CL1, CXCL12, CXCL16, CXCR4, CXXC5, CYB5B, CYP27B1, CYP46A1, CYP4V2, CYTL1, DACT1, DAD1, DBI, DCAF10, DCAF4, DCBLD1, DCHS2, DCUN1D4, DDX17, DDX41, DDX42, DDX50, DDX55, DECR1, DEFB134, DENND6A, DEPDC1, DEPDC1B, DEPDC7, DES, DGKH, DHX30, DHX35, DHX40, DHX58, DLL3, DLX4, DMC1, DMPK, DNAAF2, DNAAF3, DNAH11, DNAH8, DNAJA2, DNAJB11, DNAJC11, DNAJC13, DNAJC16, DNAJC24, DNASE1L3, DNHD1, DNLZ, DOK1, DORIP1, DPH6, DPM2, DPP8, DPY19L3, DTD1, DTWD1, DUS1L, DUSP3, DUSP6, DUXA, DYNC2I1, DZIP3, EBF2, ECT2, EDARADD, EDN3, EDRF1, EEF1AKMT1, EEF1B2, EEF1E1, EFCAB7, EFCC1, EFHC2, EFL1, EGLN3, EIF2AK1, EIF3A, EIF3M, EIF5A, ELF2, ELK3, ELOB, ELOVL6, EMC1, EME1, EN1, ENAH, ENO1, EPB41, EPB41L5, EPC2, EPHX1, EPM2A, EPOP, EPRS1, ERCC2, ERGIC2, ERGIC3, ERH, ESRRG, ESYT2, ETFDH, ETV1, ETV7, EVC, EXOSC10, EXPH5, EXT2, EYA1, EYA3, EYS, EZH1, F11R, F12, F2RL1, FAAP20, FABP3, FAM114A1, FAM131A, FAM133B, FAM151B, FAM168A, FAM174B, FAM174C, FAM180B, FAM184A, FAM220A, FAM234B, FAM47E, FAM8A1, FAM9A, FANCL, FAXDC2, FBXL5, FBXO43, FBXO5, FBXO8, FBXW2, FCER1G, FCGBP, FCGR1A, FCGRT, FCMR, FCN3, FEV, FFAR4, FGF5, FGR, FIGNL1, FKBP1C, FKBP2, FKBP8, FLG2, FLI1, FMO3, FMR1, FNDC10, FNDC9, FNIP2, FOLH1, FOLR2, FOXO6, FOXRED1, FOXS1, FRMD5, FUBP3, FUCA2, FURIN, GAB2, GABRD, GADD45G, GAGE12J, GALNT13, GATA5, GBP2, GCN1, GCSH, GDPD2, GDPGP1, GEMIN7, GEN1, GET3, GFI1, GFPT1, GGACT, GGT7, GHDC, GID8, GIMAP6, GIN1, GINM1, GJA1, GLRB, GLRX, GLRX3, GLS, GLS2, GM2A, GNAZ, GNB1, GNG12, GNLY, GOLGA4, GOLM1, GPR15, GPR157, GPR161, GPR171, GPR21, GPR62, GPR78, GPS1, GPT2, GPX6, GPX8, GRAMD4, GRIA4, GRIK5, GRIPAP1, GRN, GSTCD, GSTP1, GTF3C2, GTPBP3, H2AC13, H2BW1, H3-5, H4C3, HACD3, HAGH, HAPLN2, HAT1, HBP1, HCFC2, HEATR5B, HEATR6, HERC5, HHIPL1, HIBADH, HIC2, HIF3A, HIGD1B, HIP1, HK3, HLA-DMB, HLA-DOA, HLA-DOB, HLA-DRA, HLA-DRB5, HMBS, HMCES, HMCN1, HMGB3, HMGXB3, HMHB1, HMOX2, HNRNPU, HOMER1, HOPX, HOXA1, HOXC13, HPGDS, HPR, HPRT1, HPS6, HRH4, HS3ST3A1, HSF2, HSP90B1, HSPA5, HSPBP1, HSPG2, HTR1D, HTR2C, HTRA3, HUWE1, IARS1, ICMT, ID3, IFI27L2, IFT70A, IFT81, IGDCC4, IGF1, IL10, IL10RA, IL15, IL20RB, IL24, IL2RA, IL2RB, IL33, IL3RA, IMPA1, IMPA2, IMPDH1, INAVA, INCA1, INCENP, INHBE, INPP4A, INPP5A, INPP5B, INSM1, INSR, INSYN2B, INTS2, INTS6L, IP6K2, IPO5, IQCB1, IRAG1, IRAK1BP1, IRF2BPL, IRX4, ISCA2, ISLR2, ITGA1, ITGA9, ITGAE, ITGB1, ITPKC, ITPRID2, JAGN1, JMJD7-PLA2G4B, JPT1, JTB, KANK2, KARS1, KAT2B, KAT6B, KAT7, KBTBD4, KCNK2, KCNK7, KCNMB2, KCNN4, KCNQ5, KCNV2, KCTD6, KDELR1, KDELR3, KDM1A, KDM3A, KDM3B, KIAA0408, KIAA0586, KIAA0825, KIAA1549, KIAA1614, KIAA1671, KIF2C, KLC3, KLF15, KLHDC8B, KLHL13, KLHL21, KLRC4, KMT2A, KMT2C, KMT5B, KRABD4, KRT10, KRT18, KRTAP8-1, LAMTOR3, LANCL1, LANCL3, LBX2, LCMT2, LCP2, LDAH, LDHA, LDLRAD2, LDLRAP1, LECT2, LEF1, LEFTY2, LEKR1, LGALS1, LGR5, LHB, LIF, LILRA5, LILRB3, LIN28A, LIN28B, LIPG, LIPJ, LMNB2, LRCH3, LRIF1, LRMDA, LRP1, LRP10, LRP2BP, LRRC17, LRRC2, LRRC36, LRRC4, LRRC59, LRRC8A, LRTM2, LRTM3, LRTOMT, LSG1, LTB, LTN1, LURAP1, LXN, LY6E, LYRM4, LYRM9, MAD1L1, MAGEA6, MAGEB17, MAGED4B, MAGI2, MAGIX, MAIP1, MANBA, MANBAL, MANEAL, MANF, MANSC1, MAP2K7, MAP3K12, MAP4K3, MAP7D3, MAPK10, MAPK7, MARCKSL1, MARVELD3, MBD4, MBNL1, MBOAT1, MC1R, MC4R, MCIDAS, MCM10, MCM4, MCM5, MCOLN1, MDFI, MDH1B, ME3, MED11, MED19, MED30, MED8, MEF2D, MEIS1, METRNL, METTL1, METTL22, METTL4, MFAP5, MFGE8, MFN1, MGAT1, MGAT4A, MGAT5, MGST3, MICOS10, MICOS13, MIMS2, MINPP1, MIS18A, MKLN1, MMD, MMP1, MOB1B, MOB2, MPP2, MPP7, MR1, MRI1, MRNIP, MRPL23, MRPL41, MRPS12, MRPS16, MRPS18A, MRTFB, MS4A4E, MS4A6A, MSL1, MSRA, MT-ATP6, MT-ND3, MT-ND6, MTBP, MTG1, MTIF3, MTMR9, MTOR, MTREX, MTX2, MUL1, MX1, MXD3, MXI1, MYL6B, MYL9, MYNN, MYO15A, MYO1F, MYO3A, MYO7A, MYO9A, MYOM1, NAA10, NAA16, NAA38, NACC2, NAGA, NALCN, NBDY, NCLN, NCOA2, NDFIP2, NDST1, NDUFA13, NDUFA2, NDUFA9, NDUFAF8, NEFH, NEK1, NEK9, NELFE, NEUROD4, NF2, NFASC, NFIC, NFIX, NFXL1, NHLH2, NIP7, NKX3-1, NLN, NME1-NME2, NOC2L, NOL6, NOP58, NOX3, NPFFR2, NPHP4, NPNT, NPR3, NPY1R, NR2F2, NRAS, NRDE2, NRG1, NRROS, NT5C1B, NUDT18, NUDT3, NUDT6, NUDT9, NUP210, NUP93, NUP98, NVL, NXPE1, NXT2, OBI1, OFD1, OLFM1, ONECUT2, OPRL1, OR6F1, ORAI3, ORC4, OS9, OSBPL10, OSBPL6, OSGIN1, OTC, OTUB1, OTUD7B, OVGP1, P2RY6, PACC1, PAK3, PAK5, PALM, PANK4, PAPOLB, PAQR7, PARD6A, PARK7, PARP11, PARP3, PARS2, PARVA, PATE1, PBX1, PC, PCDH17, PCDH20, PCDHA13, PCDHA3, PCDHAC2, PCDHB8, PCDHGA1, PCED1B, PCGF1, PCLO, PCNX3, PCSK9, PDC, PDCD2L, PDCD7, PDE5A, PDE8B, PDE9A, PDIA4, PDIA6, PDLIM3, PDPK1, PDZRN4, PEX13, PEX19, PFKL, PFN4, PGM2L1, PGR, PHC1, PHF1, PHF19, PHKG1, PHLDA1, PHOSPHO2, PHPT1, PHTF2, PIAS3, PIGH, PIH1D2, PIK3CA, PIK3CD, PIK3R5, PIM3, PIMREG, PIPOX, PIR, PLA2G7, PLAAT2, PLAAT4, PLCD1, PLD6, PLEKHA4, PLEKHA7, PLEKHJ1, PLEKHM2, PLEKHM3, PLN, PLOD1, PLTP, PLXNA4, PNMA8C, PNPO, PODNL1, POFUT1, POLE2, POM121C, POU5F1, PPA1, PPARGC1A, PPBP, PPDPF, PPDPFL, PPFIA2, PPFIA3, PPHLN1, PPP1CB, PPP1R14B, PPP1R3D, PPP1R3E, PPP3R1, PPRC1, PPT2, PPTC7, PRAC1, PRAM1, PRAME, PRCD, PRDM11, PRDM13, PRDX2, PREP, PRKAR2A, PRMT1, PRMT3, PROK2, PRP4K, PRPF4, PRR20G, PRR5L, PRTFDC1, PRXL2B, PSIP1, PSMA1, PSMA3, PSMA4, PSMC5, PSMG3, PTAFR, PTBP3, PTCHD1, PTCRA, PTGDR, PTGES, PTGES3L-AARSD1, PTH1R, PTPN3, PTPRA, PUS1, PUS7L, PYROXD1, QSER1, RAB27B, RAB7A, RAD17, RALB, RALGPS1, RAN, RANBP6, RAPGEF6, RARS2, RASIP1, RB1, RBAK, RBM24, RBM25, RBP7, RCN2, RDH11, RELCH, REX1BD, RFLNA, RFX2, RFX5, RFX8, RGL3, RGS1, RGS10, RHEBL1, RHOC, RHOT1, RIGI, RILPL2, RINT1, RND1, RNF10, RNF103, RNF11, RNF135, RNF144B, RNF157, RNF166, RNF19A, RNF227, RNFT1, ROCK1, ROS1, RP1, RPF2, RPH3A, RPIA, RPL13, RPL3, RPL31, RPL39L, RPL6, RPL7L1, RPS15, RPS16, RPS17, RPS23, RPS28, RPS6KA6, RPS9, RPTOR, RRN3, RRP12, RRP15, RRP36, RRS1, RSF1, RTBDN, RTCB, RTL8C, RTN4R, RUNX1, RUSC1, RWDD1, RWDD2A, RYR2, S100A3, S100A8, S1PR2, S1PR3, S1PR4, SACK1G, SAMD4A, SAMHD1, SAR1B, SASH3, SAT1, SATB2, SATL1, SCAPER, SDHAF3, SDR42E1, SEC11A, SEC14L1, SEC23A, SELENBP1, SELENOP, SELL, SEMA3F, SEMA7A, SENP1, SENP3, SENP6, SEPSECS, SERPINA10, SERPINA6, SESN2, SFI1, SFT2D1, SFXN3, SGF29, SGMS2, SGSH, SGSM1, SH3BGR, SH3BGRL, SH3BP5L, SHISAL2B, SHKBP1, SHLD1, SHROOM3, SIGLEC12, SIGLEC5, SIGLEC7, SIL1, SIM2, SIRAL2, SKIC2, SKP2, SLC11A2, SLC16A3, SLC16A9, SLC1A3, SLC22A31, SLC25A15, SLC25A22, SLC25A26, SLC25A32, SLC26A6, SLC26A7, SLC2A13, SLC2A9, SLC30A6, SLC35A1, SLC35A4, SLC35B3, SLC35B4, SLC38A6, SLC39A11, SLC39A7, SLC44A5, SLC48A1, SLC49A3, SLC4A5, SLC66A3, SLC6A15, SLC8A2, SLC8B1, SLC9C1, SLCO2B1, SLCO4A1, SLCO5A1, SLIRP, SMC1A, SMG7, SMURF2, SNAPIN, SND1, SNF8, SNRNP70, SNRPD2, SNRPF, SNRPG, SNU13, SNX19, SNX2, SNX27, SOCS2, SOCS7, SOFU1, SOS2, SOSTDC1, SOX30, SOX9, SPAST, SPATA1, SPATA2L, SPATA31F3, SPATS1, SPC24, SPCS2, SPEG, SPI1, SPIN1, SPIN2B, SPIN3, SPINT1, SPINT2, SPIRE2, SPMIP9, SPON1, SPRED1, SPRY2, SPRY4, SPSB1, SPSB2, SPSB3, SPTB, SPTBN5, SRGN, SSB, ST14, ST6GALNAC4, ST8SIA4, STAC, STARD4, STAT5B, STEAP1, STH, STK10, STK17B, STK24, STK26, STK32B, STPG1, STRA6, STT3A, STX17, STXBP5L, STYK1, SUFU, SULT1A2, SUSD5, SV2C, SWI5, SWT1, SYK, SYNGR2, SYNJ1, SYPL1, SYT10, SYT16, TACC2, TACC3, TADA2A, TALDO1, TAP1, TAS2R19, TATDN2, TBCK, TBXAS1, TCEAL1, TCEAL3, TCF15, TCF23, TCTN3, TEKT3, TERF2IP, TESK2, TEX38, TFB1M, TFE3, TFR2, TGFA, TGFBI, THAP3, THBD, THOC6, THY1, TIAM1, TICRR, TIGD7, TIMM22, TIMP1, TINAGL1, TIPE1, TIPE2, TIPRL, TKT, TLK2, TLX1, TM2D2, TM4SF18, TMBIM4, TMC7, TMCC2, TMEM119, TMEM130, TMEM131, TMEM140, TMEM158, TMEM163, TMEM165, TMEM175, TMEM176A, TMEM176B, TMEM182, TMEM216, TMEM220, TMEM223, TMEM252, TMEM40, TMEM45A, TMEM60, TMEM63A, TMEM68, TMEM80, TMEM87B, TMLHE, TMPO, TMPRSS15, TMSB15A, TNC, TNFAIP1, TNFSF12, TNK2, TNRC6A, TNS1, TNS3, TOMM34, TOMM7, TOP3B, TOR2A, TP53INP2, TPBG, TPP1, TPRX1, TRAF3, TRAF3IP2, TRAPPC1, TRAPPC2L, TREM1, TRIM16, TRIM28, TRIM35, TRIM39, TRIM58, TRIM6, TRIM69, TRPC7, TRPV4, TRRAP, TRUB1, TRUB2, TSC22D1, TSPAN18, TSPAN2, TSPAN4, TSSK3, TSSK4, TTC14, TTC16, TTC39B, TTC4, TTC5, TTF2, TTLL7, TUBB2A, TUBB3, TUBE1, TULP2, TUT4, TWIST1, TWIST2, TXN, TXNDC17, TYROBP, U2AF1, U2SURP, UBE2D4, UBE2QL1, UBE2V1, UBE2W, UBE2Z, UBIAD1, UBL3, UBN1, UBN2, UCKL1, UFM1, ULBP1, ULBP3, UNC119, UNC5B, UPF1, UPK3A, UQCC2, UQCC3, UQCRQ, USP12, USP2, USP22, USP34, UTRN, UTS2B, UXS1, VASN, VASP, VCPIP1, VDR, VEZF1, VIT, VMA12, VPS39, VPS4B, VSNL1, WDHD1, WDR13, WDR18, WDR46, WDR49, WDR75, WDR88, WEE2, WNT11, WNT2B, WWC3, WWOX, XIAP, XKR6, XPO4, XPOT, XXYLT1, XYLT2, YARS1, YARS2, YEATS2, YIF1A, YIPF1, ZBED8, ZBTB14, ZBTB26, ZBTB33, ZBTB6, ZC3H12B, ZC3H13, ZC3H14, ZDHHC14, ZDHHC21, ZDHHC23, ZDHHC7, ZDHHC8, ZFP28, ZFP41, ZFP82, ZFP91, ZFX, ZFYVE9, ZIK1, ZKSCAN1, ZKSCAN8, ZMYM1, ZNF10, ZNF132, ZNF135, ZNF136, ZNF169, ZNF177, ZNF195, ZNF23, ZNF236, ZNF24, ZNF248, ZNF250, ZNF266, ZNF274, ZNF354C, ZNF365, ZNF37A, ZNF383, ZNF385A, ZNF426, ZNF506, ZNF512, ZNF540, ZNF550, ZNF557, ZNF568, ZNF578, ZNF587, ZNF592, ZNF609, ZNF623, ZNF630, ZNF699, ZNF703, ZNF729, ZNF77, ZNF774, ZNF787, ZNF790, ZNF827, ZNF830, ZNF84, ZNF99, ZSCAN21, ZSCAN32, ZSWIM6
Column: aging-14-203807-s003.xlsx-Sheet1-Unnamed_10
Caption: m6A modification clusters using the “limma” package and took the intersection (Figure 5A and **Supplementary Table 4**)

Paper: PMC8791212 (part 5 of 10)
